Paper: PMC9985223
Source: Rummagene, which extracts columns of genes from supplementary tables. Genes are given as human symbols even where the study used another organism, and not in the table's order.

Column: 41065_2023_270_MOESM4_ESM.csv--LDLR
Caption: Additional file 4. Common genes in SLE and IPF
Genes (38): IL1B, NR4A2, DUSP2, EGR1, EGR2, CD83, G0S2, ZFP36, FOS, ATF3, NFKBIZ, JUN, IER3, PTGS2, TRIB1, CISH, CSRNP1, CXCL2, COXFA4L3, IER2, PMAIP1, TNFAIP3, BTG2, AREG, CXCL1, RHOB, DUSP1, GADD45B, FOSB, HBEGF, RGS2, SOCS3, JUNB, CXCL3, PPP1R15A, OSM, NFIL3, EREG
